Paper: PMC13795872
Source: Rummagene, which extracts columns of genes from supplementary tables. Genes are given as human symbols even where the study used another organism, and not in the table's order.

Column: v1.xml-Table_2-Proteins
Genes (13): ADGRB1, ACHE, THY1, CASP2, SORT1, NPTXR, GFAP, IGFBP6, NEFL, ALDH3A1, ADAM22, PTPRN2, VGF

Column: v1.xml-Table_3-Proteins
Genes (23): CD22, CDON, LRTM2, SIGLEC7, CLEC4C, PTPRN2, NPTXR, PPY, ADGRB1, PTPRN, FETUB, AOC3, CNDP1, TIMP4, VGF, WFDC1, TCL1A, FCAMR, SLITRK1, GFAP, CPVL, PTPRR, TCN1

Column: v1.xml-Table_4-Proteins
Genes (20): WFDC1, BCAN, ADGRB1, THY1, TNFSF10, PTPRR, ITGA11, PTPRN2, PTPRN, ADAM22, SLITRK1, GFAP, VGF, GSN, LRTM2, NPTXR, CD55, SCN4B, IGFBP6, KLK6

Column: fcag421_supplementary_data.docx-0-Protein
Genes (23): NEFL, PTPRR, CLEC4C, CPVL, ADGRB1, FCAMR, SLITRK1, SORT1, TIMP4, FETUB, NPTXR, TCL1A, CDON, SIGLEC7, PPY, VGF, AOC3, WFDC1, LRTM2, ACHE, CD22, PTPRN, PTPRN2

Column: fcag421_supplementary_data.docx-1-Proteins
Genes (9): CDON, WFDC1, SLITRK1, AOC3, SIGLEC7, CA14, GPNMB, VGF, ADGRB1

Column: fcag421_supplementary_data.docx-3-Proteins
Genes (12): PIK3IP1, EPHB4, NBL1, CDH3, IGFBP6, ESAM, ADAM33, TNFRSF14, TGOLN2, TNFRSF1B, DLL1, SLC38A10
